Paper: PMC11903261 (part 1 of 2)
Source: Rummagene, which extracts columns of genes from supplementary tables. Genes are given as human symbols even where the study used another organism, and not in the table's order.

Column: Table2.xlsx-Sheet1-EFRGs
Genes (216): ABCG1, ITGB3, IFNB1, THBS1, BCL2, VPS33A, MPO, PTGS2, EPO, NFATC4, NFATC3, DVL1, CPT1B, CASP1, RAB7A, CREB1, GPR18, IL1B, SLC16A1, VPS41, IL10, XRCC4, RAB5B, PTPN6, PPARG, UCP2, APOE, SIRT1, C1QB, CD36, ADAM9, S1PR1, CH25H, ALOX15, PANX1, PTGER4, HMGB1, MBL2, MAPK1, HAVCR1, VTN, FPR3, SFTPD, PLAUR, ANO7, EDIL3, S1PR5, SCARB1, CLU, RAB14, ANO6, BCAR1, JAK2, LIPA, VPS16, GAPDH, ALDH2, CPT1C, ANO3, SLC66A1, IL6, WDFY3, ARNT, CPT1A, RAB5A, VPS8, GPR37, MT-CO2, TLR9, CASP7, PBX1, VPS11, FPR2, AXL, XKR4, MAPK3, CALR, IRF3, C1QC, PTPN11, CASP3, NCF1, SPHK1, ELMO1, SGK1, C1QA, ELANE, NRF1, C3, CD14, PLA2G15, XKR8, RAB17, ACKR2, RXRA, CD300LF, P2RY2, ABCC11, DYNLT1, XKR6, ALOX15B, ODC1, SLC2A1, CD47, HAVCR2, ANO4, MSR1, UBE2D3, UQCRFS1, CRK, LRP1, ANO5, VPS39, MAPKAPK2, TLR3, IGF2R, RAC1, DNMT3A, TREM2, CX3CL1, LGR6, KNG1, DOCK1, CAMK2B, CX3CR1, HIF1A, ATP2A1, NRP2, ABCA1, PLCG1, SIGLEC10, PPARD, ITGB5, ANG, TGM2, PTK2, GABARAP, NLRP3, XKR7, NFATC1, GAS6, MEGF11, PTGER2, MTOR, RAB5C, NFE2L2, MAP2K1, IL1RN, CD5L, GPR132, MEGF10, SCARF1, MFGE8, TGFBRAP1, ADGRB1, SIAH2, EGLN3, ADAM10, TGFB1, PECAM1, RAB7B, IL33, PLG, ADAM17, PLA2G6, TNFSF13B, SIRPA, CD24, STAB1, AGER, ANXA1, LGALS3, MAP2K2, NFATC2, GPR101, TGFB3, NTN1, ID3, XKR9, IL6R, SIRT6, ANO9, P2RY12, PLGRKT, TNF, FGL2, ATPAF1, ALOX5, PROS1, SERPINA1, RHOA, ALOX12, GATA2, EPOR, MERTK, DUSP5, PHACTR1, P2RY6, ARHGEF33, VPS18, GULP1, SIRPG, CEBPB, C1S, ITGAV, SIRPB2, TYRO3, NR1H3, TIMD4, CD274, STAB2, QPCTL, BSG, FN1, NR1H2, ANXA2

Column: Table3.xlsx-green-ID
Genes (688): FAM184A, PADI2, ZNF236, ADH1C, SUCLG2, KLC2, POLI, PAGE4, CCDC198, SLC35B1, PEX16, GDF9, GID4, CNGA1, SMARCA1, NR1I3, RBP4, OSBPL9, MC4R, BTNL3, AMIGO2, RAB28, CLIC2, ANG, NDUFA2, NLE1, BMPR1A, RPE, CFAP74, MAOB, EN1, ARPP21, KCNMB4, MAGT1, H4C8, THPO, CBLIF, ACOT2, RAB7A, TACR3, CR1, FAM204A, RDH8, CPLX2, PXMP2, SLC34A2, CRNN, DBR1, MBNL3, TUBB1, PRPF18, ATG3, ZNF214, ANKRD55, CETN3, TRAPPC11, CASP5, CYB5A, MRPS18C, ZNF43, DLAT, GOLT1B, INTS8, AOX1, CYSLTR2, DIPK1A, NTAQ1, SMIM10L1, FAH, CYP7A1, FGF2, TM7SF2, FARS2, ISL1, KCNH6, DHRS12, TYR, POLE3, H3-4, TBL3, SKP2, ACTR6, RNASE4, C8B, HSD17B8, RBP1, RCN2, CD164, ANAPC10, PPP1R3A, THRB, ZNF180, KCNK15, DPY19L4, RETSAT, MED7, MAP3K7CL, ATG2B, THSD4, H2AC6, TXNDC9, ATF1, TIMM10, TTPA, PRIM2, SNAP91, RPL36AL, HSF2, CLDND1, SLC5A2, TFB2M, CAAP1, INSL3, TMEM254, CHODL, FASTKD3, TMA16, MAP1LC3C, GAS2, ZNF195, CPLANE2, ZNF460, RSBN1, TM4SF4, ATP8B4, DIRAS3, PPP1R8, GRHL2, LPL, IL33R, IREB2, ADI1, RFC5, PLA2G3, HEBP2, RAB26, KRT19, KRTAP9-9, TRAPPC13, APPL1, RECK, SMARCE1, ACTR3B, BNC1, SYCP1, ZNF239, COMMD8, IMPACT, DHRS7, BPNT2, COL4A3, CYP2C19, CXCR6, MAGEL2, PLEKHG6, KCNV2, EID1, CHMP5, BMP10, GPR87, SYBU, STOML2, SLPI, IFIH1, MYH8, SKAP1, SRY, CYB5B, SNRNP27, MS4A4A, TCFL5, TOGARAM1, PDE11A, SEC22A, ABCG5, CEP76, ZNF623, MME, MRPS15, OBI1, TSEN34, NDST4, ZFP69B, SERPINB1, ASB8, EXOC6B, CDKL5, CSTF3, NPAP1, PDHX, SDHAF3, LDHAL6B, CKS1B, CRHR1, ASCC1, GPN3, EIF2AK2, SLC30A6, KNG1, USP18, PSG4, CLEC1B, HS2ST1, CRB1, SPAG16, MYRIP, AZGP1, BET1, YEATS4, CDC73, TNIP3, KCNAB1, E2F5, GCA, MBD5, H2BC12, MPPED2, POLR2D, GMCL1, ALDH1B1, NUS1, UNC50, XRCC3, FUT3, NDUFB5, DR1, MYCBP, ACSM3, POU4F1, SLC24A2, TAF1A, PLLP, HAPLN1, AP4E1, LEPR, MRPS28, CCNC, POPDC3, PLA2G12A, SH3GL3, NBEA, KANK1, CD36, SETMAR, FGF9, LY96, GPRIN2, KIN, GPR19, NSUN7, ZNF140, HESX1, KCNMB3, TMEM177, DNAH6, RBM48, IL20RA, DCPH1, COX5A, BCAP29, H2BC12L, ZNF14, FUT8, ZFX, YIPF4, EPB41L3, HSPA1L, THAP12, WSB2, HTR1E, SSX2B, RWDD3, REXO4, EXOC5, H2AJ, SGMS1, LRRC2, FGFBP1, OSR2, WWP1, HSPA14, IMP3, GOSR2, HPGD, PLAA, DIRAS2, ZNF547, HACD1, PRSS8, ADAM22, DEFA5, BBS7, CPOX, PTS, CASP8AP2, MYMX, SNX10, ECHDC1, MTFR1, RGS13, PHYH, TCEAL1, SRPK3, IL2RA, GPR143, CUTC, OR2S2, GTF2H5, HAO1, EAPP, TAF7L, TMSB15B, CCR3, NIPSNAP2, TICAM2, FDX1, NIPSNAP3B, CD38, GATM, POU3F3, UTP11, USP29, NEK4, PTPN7, RPRD1A, VNN1, POLR1G, KLHL4, CALB2, CENPQ, KCNE2, RAB33B, NUAK2, DPH5, IL23A, ABHD3, DCK, AGL, HIKESHI, H2AC8, TNFSF10, PLA2G4A, DIMT1, ZNF79, F8, PIBF1, CDKN1B, DNAAF2, IFI44L, GZMB, HSF2BP, MAEA, TNK1, SPEF1, CPS1, SLC16A4, GPR50, MED28, PLEKHF2, REXO5, DNAJC15, CAMP, SRBD1, GABBR2, NPM3, MTM1, LETMD1, LAP3, CEACAM21, FAIM, TUBA1A, DDX60, VNN2, CCNG2, C1QBP, RHO, ESR2, ANKRD40, ZNF675, GHRHR, RASL11B, RPL10L, ZNF571, CDC6, ULK4, CHAD, MAGEA3, SOHLH2, DCUN1D4, MANEA, NDUFAF4, OR6A2, NDN, SLC30A5, TMEM35A, RPAP3, DYNC1LI1, ZNF33B, RIDA, SYNDIG1, ARMCX1, GREM1, OR10J1, TMX1, ANXA3, GP9, DMXL1, DNAJB9, ABCD2, ESRP1, FKBP3, CDK8, NRBF2, GHR, TASP1, COCH, FIP1L1, CYP24A1, CYP2B6, MFF, HAT1, HIBCH, ECM2, BLZF1, SEC23B, OLFM4, RAPGEFL1, LEFTY2, RS1, ANKRD49, TCEAL2, BLVRB, TRDN, MBIP, INSM1, GINS3, YAF2, JHY, KCNE5, GUCY2D, SCAI, KLHL35, MRS2, B3GALT5, GREB1L, CSTA, ANKRD46, DUS2, PEX12, PSMG1, DNAJC12, MATN2, MYL3, DYNC2LI1, KLHL5, LACTB2, BCKDHB, CDH12, KLRD1, CDO1, KAT2B, TSFM, PPARG, HACD3, EFCAB11, AKR1C4, TRAT1, GPALPP1, NFYB, SUCLA2, CCDC91, RNF6, TIMM17A, ZNF770, MAGEH1, GMNN, MMD, LYRM2, ZNF613, TSPAN12, CLCN5, TSPAN8, CACNA2D1, PLA2R1, DUSP14, TRIM8, ST3GAL5, GRB7, UCHL5, TNMD, TFAP2C, PKP3, SLCO1B1, WNT11, DUSP11, CNIH1, VIPR1, LSM6, CDKN2C, CD207, KBTBD4, MRPL19, SH3GL2, KCNC3, HUS1, ANO3, SOAT1, TMEM14B, LSM1, PID1, PEX19, BANK1, TSSK2, GABRA5, TIMCC, RECQL, NGRN, RNF5, BNIP1, PLA2G5, RAB9A, BAG4, GPC4, KRT38, ZFAND1, RAB4A, WLS, PRR16, TMEM33, COMMD10, PDCD2, GLYAT, SYN2, TMEM100, FAM8A1, MTERF3, CCR9, TSHR, BBIP1, TGDS, XBP1, ALDH6A1, FBXO24, SLC6A13, PPP2R5C, C1D, KIR2DL4, CRIPT, MAD2L1, LY75, PSAT1, TBX10, PLAAT3, IAPP, CIDEC, COL19A1, DHRS11, DCT, FAXDC2, NECTIN3, ITGB3BP, S100B, SESN1, RIMS2, MRPL44, PEX1, ZNF267, ECI1, PLPPR3, ITGA1, DNAH17, PRPS2, MINPP1, PIGP, SUMO1, DNAI4, BBS10, ISG20, ADIPOQ, MYH15, CISD1, NCAPD3, KLRF1, HACD2, MEIS2, NUP42, PDCD10, MSANTD3, KCND2, TUBB2B, GYG2, HAUS3, TANK, AK5, BEX4, ICE2, OR12D3, RSAD2, PGBD5, ELP5, KCNMB2, ZNF551, APOH, ISOC1, THAP10, FBXL4, ATP8A1, PSMA3, CXCL11, TTC33, MSMO1, CKMT1B, ACADM, CINP, ILF2, ZFY, GNGT1, ABCA8, SIX6, METTL5, RINT1, GALNT4, ADAM18, P2RY14, SLC35A3, MRPL42, COPS8, ORC4, GLRA2, APOA5, TTR, CCDC88C, NR0B1, OR7A5, ZNF468, SIRPG, WNT2, PROCR, BLK, SCGB1D1, KIR3DL2, MRM2, ZNF200, SAR1B, TIPIN, PTH, PRPH, TMBIM4, MRPL13, CCR6, HSDL2, MLF1, CRISP3, HOOK2, ZNF711, HLA-DQB2, MEOX2, WFDC6, GLUD2, AMFR, EMC6, MGAM2, PTER, SOX30, LRIF1, EEF1E1, ADK, DAZ2, F3, SEPTIN10, S100G, KCTD5, PRSS21, ANGEL2, FANCL, FPR2, HTR3A, CHRDL1, H2BC5, CHCHD3, PPCS, MAGEB1, CABP5, OR10H1, SNX16, RBM34, SGPP1, CEP41

Column: Table3.xlsx-blue-ID
Genes (975): RNASE1, NYNRIN, GTF3C1, FAM171A1, BUB1, SNED1, HGF, WFDC1, KIF4A, XYLT1, SLC38A4, APLP2, NOD2, CYRIA, ANGPTL2, FOXM1, NALF1, ARRB2, DOK1, SHCBP1, ITGAE, ST8SIA2, TECR, MCM2, KIF18B, ZNF688, PRAF2, GRIA2, PSME3IP1, HOXB6, GSAP, NUSAP1, GRM7, LIPA, CSGALNACT1, ADAM10, ALCAM, GUCA1A, CCL19, RASL10A, VASP, KCNJ5, CLEC4A, SELP, LRP2, SULF1, C3AR1, LAMA4, ARRB1, SEMA3A, CYFIP1, MTUS2, CYB561D2, PPM1F, PDIA6, GPR137B, MAPK13, THBS3, CDK5, PLXNC1, KMO, WDR41, ITFG1, PTPRC, TOLLIP, NCF1, VWA5A, ITGAV, PLA2G15, AOAH, LTA4H, BTC, SFXN3, BLNK, SEZ6L2, SH2B3, AHR, APOL1, SCN5A, COL14A1, SMCO4, BARD1, CDKN3, ELN, CNPPD1, TSPO, WAS, PLXNB3, AQP9, PCOLCE, GRK6, SLC4A2, CTSA, SEC61A1, ZNF544, SLC1A4, TOR4A, RHD, BTK, IGSF6, CEMIP, MGAT4A, SGSH, LILRA2, STRA6, GMFG, FMO1, APOBEC3F, SELPLG, PLAAT4, LRRC17, MLST8, C1QTNF3, MACROH2A1, RPS6KA1, PYCR1, ERAP2, PILRA, CSN1S1, TMEM51, CALM3, MSX2, ZWILCH, GM2A, ANTXR1, GAP43, AGPAT4, ADGRB1, SLC10A3, HPS6, CDH11, SRGAP2, MSR1, DGLUCY, PLEKHA2, TAB1, CES3, DOCK10, KIF1B, DNASE1L3, ESPL1, SGCA, COQ4, NCAPG, ESRRG, CD52, LCP1, LILRA6, ST8SIA4, NEDD4L, CCR5, ATPAF2, CLEC5A, CTDSPL, ARHGAP28, BTN2A2, LSM4, SYK, VAV1, H4C5, NBL1, IRF8, TYROBP, UNC5B, DOP1B, TNFSF11, LST1, PTGER4, UNC93B1, CFI, PDIA5, TTC9, FABP3, SACS, CRIP1, FKBP10, DAB2, ATM, ESYT1, ARHGEF5, FRZB, HOXA11, THY1, ENC1, SLC36A1, SV2B, LAMA1, SCRG1, IRX4, KDELR3, SEMA5A, HERC1, TMEM127, FLRT2, FZD7, SLC9A1, LILRA1, ADAMTSL3, P3H4, GPR153, SSPN, COL5A2, VAMP8, CARD14, ITGAM, REM1, COL1A1, ARHGAP4, GSTA3, CCNB1, TBL1XR1, TM6SF1, GRIN2A, CA5B, FGFR4, HIVEP3, KLHL12, SEMA4D, PWP2, ARSA, SYNGR3, CD68, SLC67A1, ADORA3, UGGT1, TNFSF13, DOK3, SPN, PTN, MAD1L1, PHKG2, DLX4, LGALS3BP, CLCA2, CDK1, OLR1, ADAM9, CDT1, ZDHHC24, B3GNT2, CD180, IL10RA, ISLR, TBC1D22A, MAN2A1, DENND2B, FCGRT, CMKLR2, SQOR, TPMT, NXF3, CHST2, BACE1, LILRB3, FAP, HLA-DQA1, TGFB2, ATAD2, FNDC3A, CRLF3, LILRB5, TFEC, OSGEP, SEMA3C, CERS2, GCAT, FAM13B, PAGR1, CCNO, ME2, CKAP4, TBC1D2, MPV17, ASPM, ADGB, GDPD5, HLA-DPA1, PTPRD, EEIG1, MKI67, CACNA2D2, EVI2B, STOML1, NDP, AGAP2, DAP, GOLM1, APEX2, CCDC22, PRUNE2, SIGLEC1, HOXC10, KPNA5, RABL2A, CAPG, FASTKD1, MYBL2, ALKBH4, SLC39A4, FOLR2, IQSEC1, SERINC2, HK3, ITIH4, ARB2A, RASGRP3, PGAP2, DCP2, PKIA, ARHGAP25, SULT4A1, C4B, GLB1L, NR1H3, ENAH, CDCP1, MCM5, MAPK7, BTBD2, GALNT10, TOP2A, TLR7, SCARA3, P4HA1, GUSB, KCNMA1, EPHX1, CCDC106, SLC37A4, SYT17, ARHGAP15, ANK3, APLNR, ATP1B1, EPB41L2, CHPF2, SLC35F6, TNFSF12, HLA-DQB1, CLIC5, PPP1CC, EXTL2, GLT8D2, POLD1, GAA, NCKAP1L, SBSPON, COLGALT1, ZMAT3, SLC11A2, CCN2, KIF20A, ST14, C1QB, TKFC, EVX1, PVALB, ADAMTSL2, TNFRSF11A, MAST3, ZNF135, DOCK3, ALOX5, FZD1, PSMC3, ITGB2, COL5A1, AP1B1, PLIN3, GPR88, NDC80, FGR, MAPK3, PTGS1, CD37, PSMD5, TNFSF12-TNFSF13, CREB3L1, FSCN1, EGF, CST6, CLBA1, STAMBPL1, NELL1, IRF2, GCHFR, THEMIS2, GIT2, ASCL1, NREP, G6PC3, BUB1B, ALOX5AP, FKBP2, LIG4, MRPS34, DYRK4, LMO2, AGPAT1, BTN3A1, PTPN9, CRABP2, LTB, SLC2A8, DLGAP5, GNA15, PTHLH, FAM114A1, COXFA4L2, SMPD2, MAGED1, KDM4A, COL13A1, COG7, TCTN1, NAIP, TMEM94, MFNG, GINS4, CORO1A, PEX10, FCHO1, NUDT1, GRN, B3GAT3, MS4A6A, IGFBP5, SHTN1, SLC17A5, LILRB2, LHFPL2, RPN2, NUP210, PIK3R5, CENPF, CEP55, MNDA, TLR5, ADCY8, ERCC2, C1QA, CXADR, EPB41L1, DAZ4, CSK, PALS1, SLCO2B1, M6PR, CNNM4, MS4A1, L1TD1, RMDN3, FAIM2, GPSM2, KCTD17, VEGFC, GNPDA1, LSP1, ADGRE2, EPHB2, TYMS, HEG1, CSF1R, BMP2K, AURKB, LILRB1, MAP7, CALU, ADAP2, TMED3, PTAFR, TSPAN2, SRD5A1, CSF3R, VOPP1, CHST11, TNS3, DDO, RAB31, ACP5, CBX4, PLXNB2, KIAA0513, GAMT, TIAM1, RBM4B, WNT5A, PPP1R26, TPP1, RAB1B, C2, KLHL27, CCNE2, MN1, CDX1, ECEL1, CTSS, GPR65, STT3A, SLC12A8, MPG, LYL1, SUSD4, TMEM176A, DPT, CD9, NPL, MXRA5, MAF, ABCA3, ANKH, ATP6V0A1, DRAM1, SPOCK2, FCGR1A, PLD3, YWHAH, MEAK7, TGFBI, DDAH1, GALNT1, OPRD1, PBK, MAN2B1, NFE2, CYTH4, HCFC1R1, APOBEC3B, HFE, HYAL1, CEBPA, ALDH1A1, XYLT2, FAR2, FUZ, FKBP11, CXCL12, BANF1, APOE, INPP5D, KCNN4, HEMK1, SDS, MMP9, PAQR5, LRRC15, WDR7, SLC38A12, GPX7, APH1B, GABRB1, ENTPD1, P2RX2, NID2, P2RY13, DOCK2, MPIG6B, AGMAT, SNCA, PCSK7, DPEP2, HMGN1, OLFML2B, KCNMB1, ALDH18A1, PTCH2, ITGA4, SDC3, VPS35L, PGAP6, EMP3, DNALI1, APOC4, HOXB7, FCGR2A, GABRA4, CYP11A1, MARCKS, LGMN, SPO11, LGALS9, COTL1, FUCA1, NRGN, MILR1, SASH3, CTSO, NAALADL1, CX3CR1, SLC15A3, ZWINT, HLA-DMB, PCDHB13, ARHGAP22, RABGGTA, NOX5, DHRS9, CYB5R4, PLBD1, PLEKHB2, ATG7, SLC23A2, TUT7, DGKQ, RASSF2, GPRC5C, CSTB, KCND3, ITGBL1, CRELD2, LDLRAD4, NAA40, CPD, FKBP15, SPINT2, EPS8L2, LY6E, APBB1IP, RGS4, ZNF492, PDGFRA, TPD52L1, PCDH12, GPER1, CLEC11A, TFEB, CUL7, RCN3, PSEN2, DPYSL3, ANTKMT, NUDT11, DOK2, IGF1, CHRNA3, MRC2, DDB2, APOC1, SH3BGRL3, ANKMY1, ABCC3, MCOLN1, PLCE1, ARPC4, PRSS23, UBE4B, TPCN1, CCR1, GAPDHS, C1GALT1, ARHGDIB, CHST3, BSCL2, BMERB1, SULT1A1, AURKA, TRIM34, CDON, TFPT, RTN1, ETV5, FPR3, CTSB, SHISAL1, PER3, NME4, EFL1, UNC119, MRPS11, TREM2, OGFOD3, BMP4, ADAP1, DTNB, SPOUT1, GAL3ST4, MAPRE2, EPCAM, PRKCZ, NCF4, MAP9, RNASE2, NKX3-2, PAQR4, DCTN2, SIGLEC9, CCN3, RAP2B, THEM6, GNMT, SLC8A1, PLEKHO2, LAPTM5, IDH2, RASSF7, ATP6AP1, KCNK2, KYNU, ZNF710, PLEK2, OAS1, NAGA, SLC2A11, ASAH1, SIPA1L1, ADGRB3, ALDH3B1, ANOS1, RPA1, NAGK, CD28, NEB, PCDHB12, ERBB2, IL12B, CRYBB1, CD300C, PRKCD, GSTZ1, DENND1B, TLR8, GMDS, FBXL14, CD4, ZMAT5, UQCRC1, CPPED1, CDS1, ARF3, TPPP3, PTPRO, VAV3, INTS7, LIPC, SPI1, CYBA, CYBB, OSBPL3, TRIB2, ZIC3, ACP2, MYO1F, SORL1, TMEM256, LIPF, ASAP2, TRIL, ALG12, ZNF804A, GCNT3, RNFT2, ARSB, OGN, TBXAS1, LAIR1, FCGR3A, TIMP2, EYA2, ARMCX2, SMPDL3A, LMF1, ZNF671, TNFSF8, POLR1F, RRAS, DNASE2, SIX3, LGI2, AIF1, AP5Z1, RAC2, ATP6V1A, LTBP3, ROR2, SGCD, AHNAK, PNMA8A, ADAM23, UCP2, SNX15, ZNF549, ZNF142, ADAM28, ACOT7, CBX6, NPRL2, HLA-DMA, MAN2B2, EMID1, BIRC5, YKT6, EPHB3, P2RY6, FBP1, CKAP2, LPXN, RBM47, EML1, PLOD1, SERPINA6, ATXN1, SLC16A3, CLEC7A, EIF2AK1, MKNK1, FMNL1, LYZ, AGPS, RNASET2, COL8A2, CRYGB, BTBD7, SLC68A1, SLC2A10, ROGDI, SSBP3, LAMB3, DHX58, STXBP2, SLC29A3, PARP3, LMAN1, POF1B, CBFA2T2, FXYD6, CGREF1, GMIP, PDIA3, GLIPR1, PYCARD, KCNQ1, NUDT6, P4HA2, SLC31A1, TET3, CTSK, RHOBTB1, HCK, NEK2, CD82, NCF2, TIMM17B, SPP1, PTPN6, GASK1B, ARHGAP11A, SDC1, DMBT1, NUP93, TPK1, ARHGEF6, MIA, TPX2, RFXAP, PLCB2, SIPA1, SLC7A7, HLTF, PLEK, ICA1, ZIC4, NUCB2, ZNF423, CD55, HLA-DPB1, RYR2, FCGR3B, CCND2, CD33, CD53, CNTNAP2, PPIC, TENM3, GAREM1, CADM1, ADAMTS3, LTBP1, HPSE, CACNA1D, GLB1, SYNGR2, CDC20, CPEB1, CPVL, HSD17B14, DOCK4, MARCO, KIF11, EFHD2, ESRP2, SNX24, ATRN, ADORA2B, TRIM36, EXOC2, TCHH, SLC2A6, RRM2, HHAT, ZNF117, EZH2, P2RX5, BIN2, LY86, PCDHB3, CSF2RA, STMN1, TNFSF15, CROT, COL8A1, NT5DC2, MFSD6, ANKMY2, TIGAR, SPATA20, EXT1, MXRA8, GALNT6, PSTPIP1, POLD4, CXCL6, AMACR, ITPKB, LILRB4, RITA1, ATP6V0E2, OLFML1, ADGRA3, ASB1, PIPOX, BRD3OS, NHERF1, DCLRE1A, MBTPS1, CD14, BGN, PBXIP1, WNT10B, ZIC1, ITGAL, CPT2, P2RX7, MCOLN3, TAC1, PKN1, ANKFY1, PGPEP1, PLXNA3, SMC2, TXNL4A, GRB2, S100A11, CCNA2, P2RX4, PSD3, ADCY7, POU1F1, SHANK2, SLC5A12, BASP1, MMP1, ADA2, COL16A1, PKDREJ, CDIP1, CRYL1, WIF1, CD84, TRIM58, LFNG, PROS1, CTSD, GATB, SLC8B1, SEMA3B

Column: Table3.xlsx-turquoise-ID
Genes (1158): TOP3B, CABP1, TNPO1, TNKS, GSK3B, ATP2C2, SH2D3A, GRIN2C, DLC1, UBR4, SLCO3A1, PTPRH, EIF5A, CCNL2, ESRRA, IRAK4, SCYL2, KIF13A, ADRB3, GTF2H3, ZNF500, KIF25, ZNF324, KRTAP5-8, PPFIA1, NUP50, H3C2, DDN, PRAMEF11, RAB40A, MAP3K6, ZNF682, NOD1, MTRF1, LDB3, PHF21A, PRRC2A, RPL14, IL17B, HMGXB3, SMURF2, COX20, SCARB1, UNC45A, CEP295, GARRE1, MZT2B, DHX9, MYOF, TECPR2, GLS2, ALPK1, CELSR3, RUNX1, RERE, FYB1, ENTR1, ARHGAP35, RGS6, RCAN3, ZNF10, CTNNA2, BCAM, SLC9A5, PODNL1, CHIA, RBBP9, SEMA6D, LCOR, THOC1, SLC6A6, SH2B2, THAP3, HSPG2, NKX6-1, ZNF248, KIAA0408, LPP, CYP2E1, SPTLC3, ATP6V1B1, HDAC7, PRPF40A, GNL3L, EEF1AKMT2, TMEM259, CFAP69, AKAP13, WASL, FNBP4, KLF12, ABHD18, DYM, MLLT10, SLC16A6, ZNF573, PPT2, SRRM2, MYO15B, VARS1, PRR11, BACE2, PKNOX1, BMS1, SCAF4, CLK1, HSPA6, ANKRD11, ZC2HC1A, P2RX3, CBX8, LRP6, IRF5, CDC25C, SRSF5, OGT, RPL35A, MPZ, MCM3AP, TAOK1, HTATSF1, SPTBN1, MRTFB, TMEM63A, SRRM1, ACVR1B, HOXD11, CYP4F12, GSE1, ARHGEF17, CTSL, PDCD6, WFDC8, NLRP1, LMNB1, PCLAF, VIP, UNC13A, ST8SIA3, PPP6R3, MICAL1, PPIA, CSF1, RGR, CSAD, LRRC37A3, RASGRP2, KCNC4, FBXW12, CLDN3, ZNF257, CORO2A, ARAP3, RXRB, MTCL2, KMT2B, TBX19, LETM1, NR5A1, HMGCS1, EFNB2, MLXIP, NEK9, PTGDR2, APP, ITGB4, SPPL2B, PRRC1, FSCN2, DDR2, SSTR3, RGP1, EPRS1, BCAN, SPDYE2, SOX4, TPPP, DGKH, PSMB1, PXDN, CYP2D6, CSRNP3, MAK, RHOT2, ABHD2, AIRE, TBC1D8, TUBA3C, DLG4, ATP9A, ZBTB20, WNT1, CCNT1, RAB13, CHRNB2, CAPN3, SPINK4, FGD2, BTBD18, ORC6, TUBA4B, SFRP5, LAMA5, ZNF362, PDE4C, MARK1, AKAP9, PDE6A, GRK1, DGCR2, RGS5, ADAMTSL4, PRKG1, PPP1R10, CCDC47, PPP2R5B, SLC44A1, KRI1, HOXD10, CSNK1E, PNISR, TRIM46, ABCC5, SPG21, RPA4, MAGI1, CRMP1, EFNA5, ALX4, ZNF839, GABBR1, PRR36, RAB11FIP3, NMUR1, PRDM14, TCF4, CYP1B1, HPS3, SHMT1, LMAN1L, SH3PXD2A, OSBPL10, SRSF4, DNAH9, TM6SF2, CHRNE, ARGLU1, NCOA3, DDX3X, PRODH2, RUNX1T1, SYNE1, GALR1, GART, HOXA3, SSTR2, INTS1, KIR2DS1, SFSWAP, CAMK1D, MICAL3, TOMM40, ERBIN, GPATCH8, CDK3, TRIM25, BCORL1, ZP2, LGALSL, ZDHHC11, ARFGAP1, PTPRA, PCDH17, SF3B1, OTUB2, PRRC2C, HRH3, TENM1, TTC3, JUP, KLF13, NAB2, RAB35, LRRFIP1, FAM153A, AKT2, DENND3, CCZ1B, GPS1, IL13, KLF7, SLC50A1, PPARA, ITGA10, RASA4, ULBP2, NFAT5, TBX2, ADM2, EGFL8, CYTH3, GPR132, AGAP4, GJA8, MT4, HPCA, RBM6, MYO10, DNM2, KRT5, STAT2, ZMYM2, SRRT, MAPKBP1, RB1, ADCYAP1R1, CYRIB, PI3, SLC6A7, ADARB1, RHBDF2, TNK2, NOVA2, BPTF, PLEKHA1, POU5F1B, HRK, TYMP, JAG2, ICOS, GALE, AAGAB, KCNQ4, GJB1, ZBTB38, STK11, ANKRD36B, ECE1, ATXN2L, CSPP1, PCSK6, PAX2, TTC39A, VCX2, MYO9A, TGM2, DPF1, ACAD10, E2F3, MATN4, CHAF1A, ILRUN, MLLT1, RBBP6, IBTK, UCN, RPL10, ZBTB7C, FZR1, NACA, SUGP2, RGSL1, EPOR, CCL25, PAX8, TKT, USP48, HRH2, BRD2, TNKS2, ANKZF1, R3HCC1L, SPRR3, SIN3B, MST1, PHACTR2, SLC35E1, PDGFA, BRF1, ZSCAN18, COLEC10, TNC, TPR, PHC1, GSN, BICD1, KDR, FUS, ADAM17, NEUROD6, NPIPB15, MNT, HNRNPUL2, ADAM19, SPDEF, INTS3, USP33, RABGAP1, ZNF669, N4BP2L2, RPL23, ANXA6, ARHGAP33, ST3GAL2, NOTCH4, PRKACG, TTLL3, ZFAND6, TTLL5, EPAS1, FGFR1, POGZ, CSNK1G2, POFUT2, SUGCT, GOLGA6L9, PTDSS2, KMT5A, DYSF, SLC13A3, PPP2R5A, SMPD4, KCNA2, CARD8, ZNF783, TANGO2, CDK2, PTP4A3, UBE2G2, MRPL20, AMH, MVD, DMXL2, SORBS3, PPIL2, FAM131A, LRCH1, GOLGA4, KNOP1, CEP152, TROAP, INKA2, TRMU, PXN, BAX, DCAF13, CALD1, CFAP45, WSB1, TXLNA, ZCWPW1, MARK2, CEP350, ANKRD10, CCND1, MRPL57, LAS1L, RIC3, POLR1B, IFI16, APOF, MYO6, MASP2, ZBTB25, NAA15, MTHFR, ZC3H7B, MATN1, RCC1, INPP5B, RAPGEF1, RABL6, MMP14, MAPK8IP1, PLEC, GDF15, P2RX6, WNK1, PAX7, NPIPA1, OTUB1, FRAS1, TCF12, SLC17A9, ST6GAL1, TEX261, PCDHGB5, OGFR, OPRL1, DLEC1, PTPN12, NFIC, FNBP1, DUSP6, TUBGCP2, KCNJ4, MYH14, LARP4B, FLCN, TSC1, PTMA, NEIL1, CCDC71, TOP3A, ITFG2, RECQL5, GMEB1, PPP1R3D, PNPLA3, ZNF562, MAST4, RPS11, PGM5, TFR2, PAN2, RSU1, BCL2L10, PARP6, RRBP1, FRMD4A, PCNX1, RPL3L, SFPQ, NPFF, COLQ, AMT, SEC24D, SCAF11, TSR1, THOC2, NFIB, IL4R, AMY1A, H6PD, NFASC, ELAPOR1, MAGEA9, FN1, PLXNB1, DLK2, DUSP9, IGFBP7, ALDH4A1, TOP1, GSK3A, ARR3, DCAF7, DLG3, DNMT3B, ECHDC2, KRT1, ZNF638, STX16, TRHR, APBB1, DDX11, PKLR, NXF2, CNPY4, CCL22, TENT2, DYNC2I1, KCNJ10, CCDC30, CELSR1, CYP2A6, DENND4B, CTTN, PLCG1, CDC42SE2, PROP1, SEMA4G, AVIL, ZNF264, SLC37A1, MBD1, DMWD, PVR, CHMP1A, NALF2, NUMA1, HSP90B1, DIAPH1, LCN2, SLC38A7, RBM19, TNFRSF10C, SLC7A6, TRAF5, TBKBP1, TTC21B, KDM4C, CLDN15, CHD3, PLAC1, FABP2, CHD8, MUC6, EBF2, SEMA4C, HGS, SAMD4B, PRDM1, KIF3A, CDK13, NR2C1, PGLYRP1, MZF1, TAF1C, GTF2IRD2B, SLC5A1, SPAG11A, CNTNAP1, RAD52, EEF1A2, CATSPER2, CDC42EP2, OR10C1, CDC42SE1, ZCCHC14, PHF20L1, FER, CDK11B, MAG, HBD, PDE4A, MAFK, ADPRH, EPHB4, PRRG2, KISS1, COL7A1, GSDMB, FAM120C, GJA5, HEXA, BBC3, SLC28A2, GRAP2, TIMELESS, ANKRD36, ALAD, KLF8, NFX1, ZNF266, EML2, CLK4, PLVAP, VGLL4, CRYM, GNS, VPS53, EDC4, MED13L, ERICH1, SHC1, KAZN, ZNF451, DFFB, RANBP10, XAF1, SNRNP70, KCNF1, QTGAL, KPTN, ZNF611, ZNF692, IL3RA, KDM7A, TNFRSF10B, LYPD3, ENG, PTPRCAP, C4BPA, PPFIA4, EHMT2, SFI1, DEFA1, TSC2, PSD, NFYA, CEP164, H2AC14, CEMIP2, HPS1, ALX3, POLG, RALGDS, PCDHA9, CAMKK2, RASAL2, ABL1, MYOG, GDPD3, EZR, ZNF224, KRT33A, CHML, FOXD2, REPS1, METTL17, NUP188, THRAP3, RALGAPA1, TMEM74B, HNRNPH1, ERCC6L, TOM1L2, NARF, ZNF587, IKBKB, CACNG5, SCIN, FLRT3, MIA2, UBR2, HADHA, IMPA2, SOBP, IL6R, CIAO1, TAOK2, GDF2, LPAR2, BBX, SLC25A37, EPHA4, ACTL7B, GDAP1L1, SLC4A8, CTNNB1, SHH, OSM, AKAP11, ATP7A, KCNC2, HEATR3, SENP3, CLDN18, PLCXD1, GPR157, IGF2BP2, DCAF4, HAUS2, RPL38, PPFIA2, CELF3, GOLGA8N, EEA1, AUTS2, SMN1, KRT33B, SON, RAI14, IQSEC2, FKBP6, MGAM, CHD4, SCN2B, SFXN1, DESI2, STX2, RBM25, GABRE, LMBR1L, CCDC88A, ENO3, SNAPC4, BTBD9, CYP2W1, PRKACA, KLHL3, SWAP70, NPHS1, HAUS5, CYTH1, DYRK1B, IGFALS, GRAMD1B, CDC42BPA, ECE2, PKM, MAP2K7, SLC7A8, PRKDC, MED18, IRF2BP1, NEU3, ARID5A, SLC22A14, USP20, POM121C, JRK, CELA2B, AP3D1, ARMCX4, TRIM33, PRPF3, OVOL3, RNF19A, TRAK2, GUCA1B, PABPN1, TGFBR2, ATXN7L3B, RFWD3, TNFAIP1, MYO1B, CC2D1A, EPN1, ZXDC, LCMT2, ACSM1, ARNT, WNT6, PRKAG2, CROCC, EDC3, UTF1, HEATR6, MON2, CELF1, DAB1, GOLGA6A, DCAKD, APOA2, GNA13, NPDC1, SEPTIN9, UBTF, ZNF696, IRGQ, PPP4R4, POM121, NPFFR1, TPM4, DCLRE1C, CLSTN3, ALDH1A2, GTF2I, TSPYL2, PBOV1, CLASRP, GRWD1, VAV2, BCL7A, PRMT2, LUC7L3, TNS1, CA6, E2F4, FUT2, GRB10, RRP7A, AKAP17A, PNMA3, CPLX3, GABRD, PDZK1IP1, CFAP44, CLIC4, APAF1, FXR2, FANCA, JMJD6, NKAIN1, ITGA7, KDM4B, GNRH2, RPL17, CLDN7, PTPRM, OVGP1, EPN3, CHGA, KCTD13, MAFG, VAMP1, PACSIN3, TPM2, RGS12, GFRA4, MGAT3, INPPL1, FCN2, HOXC4, NKTR, CASP4, NSUN6, RAPGEF3, IQCH, ANKHD1-EIF4EBP3, HIPK1, LYST, MYO9B, TDRD12, F12, LCAT, ILF3, ARSD, PTPRE, SORBS2, BICRA, CST2, EN2, CPM, DAPK3, NLRP3, BEST1, NOTCH2NLA, ACBD3, WDR46, CAVIN1, LTK, RNF122, CCDC134, SRPRA, CCDC87, SLC6A11, EMC3, LRRC3, HDAC6, BRD4, SMARCA4, TAC3, TGFBRAP1, PRKAR2A, TCF7, TAF15, SLC12A4, KLK8, CSNK1D, SLC6A9, CACNA1B, SLC26A1, IKZF1, PACS1, L2HGDH, CPSF1, AP1S1, PRDX2, TRA2A, TBL1X, CUBN, CDK18, FURIN, LGALS7, AGO3, ABCA4, LSM14B, RNF186, TRAPPC10, DUS1L, H4C9, CENPO, ARHGAP1, TNFAIP2, NUAK1, SMG1, LAT, TFAP2B, GOLGA8A, VPS37B, GLYR1, WWC2, IQGAP1, PER2, ARHGEF1, DHX34, FUT5, NANOG, DAPP1, ENTPD2, RIBC2, MROH7, ADGRD2, FGF3, ZNF160, DGKD, DOHH, HOXD4, DDX51, SIPA1L3, DNAJC3, ZNF609, TLE4, EBLN2, PLXDC2, CPSF4, HIPK2, PDCD1, GATAD1, OR2C1, KLKB1, ZZEF1, HSF4, RFX1, KLHL22, TLE5, DIP2A, MBTD1, USP10, NOTCH1, HSPBAP1, PHACTR1, OR3A3, LARS1, SNPH, ADAMTS7, ACR, DND1, UTRN, PCDHGA3, NADK, VSX1, ATP8B1, ZBTB44, MAVS, GRK2, RSRC1, MFN2, DDX17, XRCC2, IPO8, NBEAL2, AP3B2, SEC31B, HSD17B7, SOX5, EIF4G1, NFKB2, HSD17B3, KAT6A, RREB1, MAU2, NFATC2IP, MEPE, EIF4G2, HTR5A, CHKA, RAP1GAP, IFNW1, MED6, PIAS4, LAMC1, KIFC3, CYP2A13, MXD1, DRC4, MUC3B, ZNF512B, SLC25A36, SECISBP2, CCDC68, THOC6, PPP1R37, STEAP4, ATF6B, DLG5, SPIN1, LTB4R, RBPJL, HMOX1, ATG16L1, NR2C2, SAFB, MRTFA, RBL2, PRPF6, SLC19A1, PDE3A, OTUD4, GAN, RANGAP1, CEP170B, F5, NPIPB3, CITED1, PLEKHH3, SF1, PI4K2A, UBE2O, FKBP4, SLCO2A1, COL6A1, HTR4, GLI1, RAPGEF2, MIS18BP1, ADAM15, TH, ETV4, PBRM1, NOL4, RUFY2, CPA1, NGLY1, MTMR1, NOL12, HUWE1, PPFIBP1, GHRH, PBX2, HIC1, CEND1, CFHR1, FOXJ1, PTMS, CFDP1, TIMP3, ENOSF1, PRELID3A, TCAP, MACF1, ABI3BP, RECQL4, ZNF701, LRRC1, SNRK, ZNF721, PAQR6, ALPK3, DCAF16, CCNF, OSGIN1, ZMYND8, DPY19L1, DDX31, DDX43, ATP8B3, CLCNKB, ZSWIM8, FBXO22, PRRG3, INSRR, USP34, ARHGAP19, PPP5C, SPATA31C2, PLK3, ZNRF4, STK4, MTA1, EHMT1, TUT1, COL9A3, KMT2A, CREBBP, UBE2H, ICAM4, B4GALT1, EIF4G3, ST3GAL1, MED1, DUX1, KIAA0753, GON4L, MAP3K12
